Paper: PMC10295055
Source: Rummagene, which extracts columns of genes from supplementary tables. Genes are given as human symbols even where the study used another organism, and not in the table's order.

Column: antioxidants-12-01171.pdf-0-Gene_Symbol
Genes (7): CAT, GPX1, GSTM1, GSTP1, HMOX1, SOD1, TXNRD1
